Paper: PMC2930641
Source: Rummagene, which extracts columns of genes from supplementary tables. Genes are given as human symbols even where the study used another organism, and not in the table's order.

Column: 1748-7188-5-30.nxml--GeneID
Caption: gene. Genes on the pathway, estimated parameters, and relevance accounts are given in Table **4**  Genes on pathway, relevance accounts, and estimated parametersCD36FNDC1SV2CSDC1FN1LAMC1GP5CD47THBS2COL1A2COL5A2LAMB4COL1A1AGRNPAK3PIK3R3PDPK1BADPARVAPARVGPPP1R12ASOS1RAF1ACTN1GSK3BMAPK8MYL7P2RY6PTAFRGLRA3FPRL1EDNRAHRH4GRM2GRIN1PTHR1OPRM1CTSGP2RY8BDKRB1FSHRADRA1BC3AR1P2RX2AVPR1BFPR1GABRA5PRLRADORA1HTR7GABRA4GHRHRMAS1PTGER3PARD3UBE2BCUL4APMLUBE3BUBE3CBTRCHERC3RBX1CUL5ANAPC4UBE2L3KEAP1UBE2E1CBLBIRC6BLVRAFTH1ALADHMOX1UROSGUSBUGT2B15BST1PPP3CCADCY7GNA11CACNA1ESLC8A1CACNA1BPLCD1CAMK2ACACNA1ITNNC1CACNA1FACSL3ALDH2ACAT2ALDH1B1CYP4A11ACADSBCPT1ACPT1BACADVLADH4PLA2G10MAPKAPK5IL1BZAKMAP3K2JUNDFGF14PTPN5CACNB1MAP3K7CACNG8FGF19RRAS2NLKMAP4K4ARRB1STK4MOSMEF2CMAPK8IP1IKBKBCD14MRAS
Genes (122): UBE3C, CACNA1E, CD47, NLK, C3AR1, GSK3B, HERC3, HTR7, CYP4A11, GLRA3, PIK3R3, PARD3, MEF2C, PTPN5, GABRA4, FSHR, PPP3CC, MAP3K2, FPR2, UGT2B15, IL1B, CUL4A, CACNB1, MAP3K20, ACADSB, GUSB, EDNRA, BAD, UBE2E1, PTAFR, ACAT2, ALDH2, PARVG, RBX1, LAMC1, PTGER3, MYL7, MOS, PARVA, FGF19, GRIN1, CACNG8, AVPR1B, TNNC1, ACSL3, FTH1, MAP4K4, UROS, PLA2G10, PML, STK4, FNDC1, UBE2L3, MAPK8, RAF1, ANAPC4, P2RY6, CUL5, COL1A1, BLVRA, ACTN1, HMOX1, CBL, GABRA5, MAPKAPK5, ALAD, CPT1A, CD36, SOS1, BTRC, ADH4, MRAS, ADCY7, THBS2, GHRHR, SDC1, PLCD1, GRM2, GP5, PAK3, HRH4, SLC8A1, PDPK1, COL1A2, PTH1R, BST1, JUND, CACNA1I, ARRB1, RRAS2, ADRA1B, KEAP1, OPRM1, FGF14, UBE3B, LAMB4, ALDH1B1, CACNA1B, COL5A2, PRLR, IKBKB, CPT1B, ADORA1, SV2C, CD14, CTSG, MAP3K7, P2RY8, AGRN, MAS1, FN1, BDKRB1, UBE2B, MAPK8IP1, BIRC6, GNA11, CAMK2A, ACADVL, CACNA1F, PPP1R12A, FPR1, P2RX2
